Paper: PMC10067935 (part 4 of 4)
Gene lists read by software from the paper's tables and supplementary files (Rummagene). Names were converted to human gene symbols, whatever the organism studied; row order is not kept.

Column: 41598_2023_32569_MOESM1_ESM.xlsx-S10_Table_GSVA_signatures-Unnamed_17
Caption: were in coding regions (3′UTRs, 5′UTRs, synonymous and non-synonymous) (Fig. 1B and Supplemental Table **S1**)  Supplementary Tables
Genes (37): CD14, CHUK, ECSIT, EIF2AK2, ELK1, FOS, IKBKB, IKBKG, IRAK1, JUN, LY96, MAP2K3, MAP2K4, MAP2K6, MAP3K1, MAP3K14, MAP3K7, MAPK14, MAPK8, MYD88, NFKB1, NFKBIA, PGLYRP1, PPARA, RELA, TAB1, TAB2, TIRAP, TLR10, TLR2, TLR3, TLR4, TLR6, TLR7, TLR9, TOLLIP, TRAF6

Column: 41598_2023_32569_MOESM1_ESM.xlsx-S10_Table_GSVA_signatures-Unnamed_18
Caption: were in coding regions (3′UTRs, 5′UTRs, synonymous and non-synonymous) (Fig. 1B and Supplemental Table **S1**)  Supplementary Tables
Genes (19): ASPM, AURKA, AURKB, BRCA1, CCNB1, CCNB2, CCNE1, CDC20, CENPM, CEP55, E2F3, GINS2, MCM10, MCM2, MKI67, NCAPG, NDC80, PTTG1, TYMS

Column: 41598_2023_32569_MOESM1_ESM.xlsx-S10_Table_GSVA_signatures-Unnamed_19
Caption: were in coding regions (3′UTRs, 5′UTRs, synonymous and non-synonymous) (Fig. 1B and Supplemental Table **S1**)  Supplementary Tables
Genes (11): AIM2, CASP1, CTSB, NLRC4, NLRP1, NLRP2, NOD2, P2RX7, POP1, PYCARD, RIPK2

Column: 41598_2023_32569_MOESM1_ESM.xlsx-S10_Table_GSVA_signatures-Unnamed_20
Caption: were in coding regions (3′UTRs, 5′UTRs, synonymous and non-synonymous) (Fig. 1B and Supplemental Table **S1**)  Supplementary Tables
Genes (39): BST1, C1QA, C1QB, C1QC, C1R, C1RL, CCL2, CCL8, CD14, CD163, CD300C, CD33, CD68, CLEC12A, CLEC4D, CLEC4E, CSF2, CXCL1, CXCL2, CXCR2, FCGR1A, FCGR3B, FUT4, GRN, IK, IL18RAP, IL1B, IL1RN, LILRA5, LILRA6, LILRB2, LILRB3, MNDA, MRC1, OSCAR, S100A8, SEMA4A, SIGLEC1, THBD

Column: 41598_2023_32569_MOESM1_ESM.xlsx-S10_Table_GSVA_signatures-Unnamed_21
Caption: were in coding regions (3′UTRs, 5′UTRs, synonymous and non-synonymous) (Fig. 1B and Supplemental Table **S1**)  Supplementary Tables
Genes (12): AZU1, CAMP, CEACAM6, CEACAM8, CTSG, DEFA4, ELANE, LCN2, LTF, MPO, OLFM4, RNASE3

Column: 41598_2023_32569_MOESM1_ESM.xlsx-S10_Table_GSVA_signatures-Unnamed_22
Caption: were in coding regions (3′UTRs, 5′UTRs, synonymous and non-synonymous) (Fig. 1B and Supplemental Table **S1**)  Supplementary Tables
Genes (21): BANK1, BLK, BLNK, CD22, CD79A, CD79B, DAPP1, FCRL1, FCRL2, FCRL3, FCRLA, GON4L, GPR183, KLHL6, MS4A1, PAX5, PLCL2, SH3BP5, SIGLEC6, VPREB1, ZNF318

Column: 41598_2023_32569_MOESM1_ESM.xlsx-S10_Table_GSVA_signatures-Unnamed_23
Caption: were in coding regions (3′UTRs, 5′UTRs, synonymous and non-synonymous) (Fig. 1B and Supplemental Table **S1**)  Supplementary Tables
Genes (17): CCR3, CD226, CD247, CD28, CD3D, CD3E, CD3G, CD4, CD5, CD8A, CD8B, ETS1, GATA3, GRAP2, LEF1, NCOR2, SH2D1A

Column: 41598_2023_32569_MOESM1_ESM.xlsx-S10_Table_GSVA_signatures-Unnamed_24
Caption: were in coding regions (3′UTRs, 5′UTRs, synonymous and non-synonymous) (Fig. 1B and Supplemental Table **S1**)  Supplementary Tables
Genes (9): CD160, CD244, CD96, CTLA4, KLRG1, LAG3, PBX3, TIGIT, VSIR

Column: 41598_2023_32569_MOESM1_ESM.xlsx-S10_Table_GSVA_signatures-Unnamed_25
Caption: were in coding regions (3′UTRs, 5′UTRs, synonymous and non-synonymous) (Fig. 1B and Supplemental Table **S1**)  Supplementary Tables
Genes (5): KLRF1, NCAM1, NCR1, NCR3, SH2D1B

Column: 41598_2023_32569_MOESM1_ESM.xlsx-S10_Table_GSVA_signatures-Unnamed_27
Caption: were in coding regions (3′UTRs, 5′UTRs, synonymous and non-synonymous) (Fig. 1B and Supplemental Table **S1**)  Supplementary Tables
Genes (97): ABCA7, ACD, ACSL4, ACTA2, ACYP2, ALKBH2, ANAPC15, ARL2BP, ATOSB, ATP11B, AUH, BRIX1, CALML4, CCNA2, CEP41, CMKLR2, COLGALT1, CTRL, DDX1, DENND10, DENND2D, EXOSC1, FAM241A, FBXO21, FKBP4, GGA3, HIVEP2, HSCB, JADE1, KDSR, LARP4B, LILRB3, LRWD1, LYPLAL1, MAEA, MANBAL, MAP3K3, MCM7, MPO, MSL1, MYADM, NAMPT, NENF, NSA2, OLR1, OXCT1, PAOX, PEBP1, PELI1, PHF10, PHF5A, PI4KB, PKM, POGLUT1, PPP1R11, PRELID1, PSMC5, PSMD1, PSME3IP1, PTTG1IP, RAB32, RANGAP1, RAP2C, RBM10, RPS28, RPUSD1, SAP30L, SCLT1, SDR39U1, SECISBP2L, SH3YL1, SHISAL2A, SLC2A3, SLC2A4RG, SLC30A5, SLC3A2, SPAG9, SPOUT1, SPTBN4, SRSF4, STAT3, TARP, TMEM120A, TMEM14B, TMEM170B, TMEM8B, TNPO2, TRIB1, UBE2N, VDAC3, VKORC1, VPS51, ZDHHC19, ZNF275, ZNF3, ZNF485, ZNF493
